Source: Rummagene, which extracts columns of genes from supplementary tables. Genes are given as human symbols even where the study used another organism, and not in the table's order.

Genes (423): ABCA7, ABITRAM, ABL1, ACSS1, ACVR1, ACVR2A, ADAMTSL3, ADGRE1, ADGRF5, ADGRL4, ADGRV1, AFF4, AHNAK, AHNAK2, ALB, ALG13, ALOXE3, AMBP, AMBRA1, ANKRD44, ANKS1B, APMAP, ARGFX, ARHGAP10, ARHGAP28, ARID2, ARID4B, ARPC5, ASTN1, ASXL3, ATP2B2, AXIN1, BARHL1, BCL6B, BCLAF1, BDP1, BMPER, BPHL, BPNT1, BRI3BP, BRINP2, BRMS1, BTRC, C12orf71, C1orf87, C5orf24, CASC3, CASK, CASS4, CCDC74A, CCDC88C, CCDC89, CD109, CDH11, CDH22, CDK18, CDK5RAP2, CDR2L, CEP128, CEP135, CERS1, CFAP53, CGA, CHCHD6, CHD1L, CHD7, CLEC4D, CNNM2, CNOT6, CNTN6, COG2, COL12A1, COL1A2, COL6A3, CPLANE1, CR2, CRAMP1, CRY1, CSMD3, CST11, CUL7, CYP4F3, CYP7A1, CYP7B1, CYTH1, DCPH1, DCTN2, DDX17, DEFB108B, DENND5B, DHX8, DNAH17, DNAH8, DNAH9, DNAI4, DNAJB9, DNAJC13, DOCK7, DPEP1, DPY19L4, DTX3L, DYNC2H1, DZIP3, EGFR, ELP1, EPB41L2, ERBB4, EZH2, FAM171B, FARS2, FAT3, FCHSD1, FCMR, FER1L6, FERD3L, FGFR1, FGL1, FLG, FLOT1, FMR1, FNDC1, FOLR2, FREM1, FRMD6, FUBP1, FUCA2, G2E3, GABRB1, GBA1, GBP4, GDI2, GH1, GIMAP8, GOLGB1, GOLPH3L, GON4L, GP5, GPAA1, GPR4, GRB14, GRB2, GRHL2, GRIP1, GSTA5, H2AC20, HABP2, HARS2, HDAC3, HDHD3, HEATR4, HELZ2, HFM1, HGF, HIVEP3, HJV, HMCN1, HPSE2, HSPBP1, HSPG2, HTR1E, HYDIN, IFT80, IKZF3, IKZF4, INPP4B, INTS5, ITGAM, ITIH6, KANK1, KATNIP, KBTBD8, KCNE5, KCNH7, KCNJ6, KCNT2, KDM3B, KEAP1, KIAA1210, KIAA1755, KIF20B, KIF2B, KIF2C, KIF4B, KIRREL3, KLHL24, KLK9, KPNA5, KRAS, KRIT1, KRT6B, LATS2, LCN6, LEPR, LGI3, LPIN3, LPP, LRFN2, LRP1B, LRP5, LRRC47, LTBP4, LYPD3, LZTS1, MAGEC1, MALSU1, MAP3K5, MAPKBP1, MBP, MEGF6, MFN2, MGA, MGAM, MLH3, MORC1, MTMR7, MTR, MUC17, MYO18A, MYO18B, MYO9A, MYT1, NAT10, NCKAP1, NCKIPSD, NDNF, NEDD9, NEFM, NEIL3, NEURL4, NIN, NIPBL, NLRP5, NMNAT1, NOX4, NPHS2, NT5DC3, NT5E, NUP155, NUP210L, NUP37, OBSCN, OBSL1, OR13C5, OR2AJ1, OR2L3, OR4X1, OR51B4, OR51S1, OR52N5, OR5J2, OR5P2, OR5W2, OR6Y1, OTOF, OXNAD1, P2RY11, PCDHA5, PCDHB4, PCDHGA2, PCDHGA3, PCDHGB3, PCF11, PCOLCE2, PDE1C, PDGFRA, PDLIM4, PGAP4, PGK2, PIGL, PKHD1L1, PLCG2, PLEK, PLXNA2, POM121L12, POSTN, POTEJ, POTEM, PPP3CC, PPP4R2, PPT2, PRC1, PRKCQ, PRSS55, PSTPIP2, PTGER3, PTPN7, PTPRK, PTPRN2, PYGB, RAB11FIP1, RAC1, RAG1, RANBP17, RBM47, REG3A, REV1, RFXANK, RGPD3, RINT1, RNF40, ROBO4, ROCK2, RP1, RPA1, RTL9, RTN1, RUNX1T1, RXFP3, RYR1, RYR2, RYR3, SAMHD1, SAMM50, SEMA3D, SEMA5A, SEMG1, SEPTIN4, SF3B4, SH3BP4, SIPA1L2, SIRPB2, SLC35E1, SLC35G2, SLC45A3, SLC6A4, SLC9B1, SLC9C2, SLIT2, SLITRK6, SMARCA5, SNTG2, SNX5, SORBS3, SOWAHC, SPARCL1, SPTA1, SPTBN1, SRGAP3, STBD1, STEAP1, STXBP3, SUN2, SVEP1, SVIL, SYNGR1, TAF1L, TAF4B, TAS2R1, TBC1D32, TBCC, TBK1, TENT5D, TFDP3, TGS1, TLR10, TMEM182, TMEM79, TMEM8B, TMOD4, TNKS, TOX, TP53, TPR, TRIM28, TRIM37, TRIP12, TSPAN18, TTC23, TTC6, TTI1, TTLL7, TUBGCP2, TUT7, UBE2O, UBR4, UBR7, UGGT1, UNC80, USP26, USP34, USP38, USP51, USP7, VAV1, VCAN, VDAC2, WDR19, WDR4, WDR89, WNK3, WWTR1, XAF1, XCL1, XPO6, XRN1, YTHDC2, ZBP1, ZBTB41, ZC2HC1C, ZC3H13, ZCCHC17, ZCCHC18, ZFP62, ZMYM4, ZNF208, ZNF223, ZNF43, ZNF470, ZNF493, ZNF519, ZNF528, ZNF543, ZNF547, ZNF569, ZNF638, ZNF729, ZNF736, ZNF778, ZNF786, ZNF800, ZNF804A, ZNF804B, ZSCAN20
Column: 12859_2023_5407_MOESM2_ESM.xlsx-SEQANALreport-gene_ID; 12859_2023_5407_MOESM2_ESM.xlsx-FoldXreport-gene_ID
Caption: decline in sequencing costs is rapidly moving cancer genomic profiling into routine clinical practice [**2**]  Additional file 2. Output of the pipeline for all missense variants extracted from the SHP-77 cell line

Genes (431): ABCA7, ABITRAM, ABL1, ACSS1, ACVR1, ACVR2A, ADAMTSL3, ADGRE1, ADGRF5, ADGRL4, ADGRV1, AFF4, AHNAK, AHNAK2, ALB, ALG13, ALOXE3, AMBP, AMBRA1, ANKRD44, ANKS1B, APMAP, ARGFX, ARHGAP10, ARHGAP28, ARID2, ARID4B, ARPC5, ASTN1, ASXL3, ATP2B2, AXIN1, BARHL1, BCL6B, BCLAF1, BDP1, BMPER, BPHL, BPNT1, BRI3BP, BRINP2, BRMS1, BTRC, C12orf71, C1orf87, C5orf24, CASC3, CASK, CASS4, CCDC74A, CCDC88C, CCDC89, CD109, CDH11, CDH22, CDK18, CDK5RAP2, CDR2L, CEP128, CEP135, CERS1, CFAP53, CGA, CHCHD6, CHD1L, CHD7, CLEC4D, CNNM2, CNOT6, CNTN6, COG2, COL12A1, COL1A2, COL6A3, CPLANE1, CR2, CRAMP1, CRY1, CSMD3, CST11, CUL7, CYP4F3, CYP7A1, CYP7B1, CYTH1, DAXX, DCPH1, DCTN2, DDR1, DDX17, DEFB108B, DENND5B, DHX8, DNAH17, DNAH8, DNAH9, DNAI4, DNAJB9, DNAJC13, DOCK7, DPEP1, DPY19L4, DTX3L, DYNC2H1, DZIP3, EGFR, ELP1, EPB41L2, ERBB4, EZH2, FAM171B, FARS2, FAT3, FCHSD1, FCMR, FER1L6, FERD3L, FGFR1, FGL1, FLG, FLOT1, FMR1, FNDC1, FOLR2, FREM1, FRMD6, FUBP1, FUCA2, G2E3, GABRB1, GBA1, GBP4, GDI2, GH1, GIMAP8, GOLGB1, GOLPH3L, GON4L, GP5, GPAA1, GPR4, GRB14, GRB2, GRHL2, GRIP1, GSTA5, H2AC20, HABP2, HARS2, HDAC3, HDHD3, HEATR4, HELZ2, HFM1, HGF, HIVEP3, HJV, HMCN1, HPSE2, HSPBP1, HSPG2, HTR1E, HYDIN, IFT80, IKZF3, IKZF4, INPP4B, INTS5, ITGAM, ITIH6, KANK1, KATNIP, KBTBD8, KCNE5, KCNH7, KCNJ6, KCNT2, KDM3B, KEAP1, KIAA1210, KIAA1755, KIF20B, KIF2B, KIF2C, KIF4B, KIRREL3, KLHL24, KLK9, KPNA5, KRAS, KRIT1, KRT6B, LATS2, LCN6, LEPR, LGI3, LPIN3, LPP, LRFN2, LRP1B, LRP5, LRRC47, LTBP4, LYPD3, LZTS1, MAGEC1, MALSU1, MAP3K5, MAPKBP1, MBP, MEGF6, MFN2, MGA, MGAM, MLH3, MORC1, MTMR7, MTR, MUC17, MUC6, MYH11, MYO18A, MYO18B, MYO9A, MYT1, NAT10, NCKAP1, NCKIPSD, NDNF, NEDD9, NEFM, NEIL3, NEURL4, NIN, NIPBL, NLRP5, NMNAT1, NOTCH4, NOX4, NPHS2, NT5DC3, NT5E, NUP155, NUP210L, NUP37, OBSCN, OBSL1, OR13C5, OR2AJ1, OR2L3, OR4X1, OR51B4, OR51S1, OR52N5, OR5J2, OR5P2, OR5W2, OR6Y1, OTOF, OXNAD1, P2RY11, PCDHA5, PCDHB4, PCDHGA2, PCDHGA3, PCDHGB3, PCF11, PCOLCE2, PDE1C, PDGFRA, PDLIM4, PGAP4, PGK2, PIGL, PKHD1L1, PLCG2, PLEK, PLEKHM1, PLXNA2, POM121L12, POSTN, POTEJ, POTEM, PPP3CC, PPP4R2, PPT2, PRC1, PRKCQ, PRSS55, PSTPIP2, PTGER3, PTPN7, PTPRK, PTPRN2, PYGB, RAB11FIP1, RAC1, RAG1, RANBP17, RBM47, REG3A, REV1, RFXANK, RGPD3, RING1, RINT1, RNF40, ROBO4, ROCK2, RP1, RPA1, RTL9, RTN1, RUNX1T1, RXFP3, RYR1, RYR2, RYR3, SAMHD1, SAMM50, SEMA3D, SEMA5A, SEMG1, SEPTIN4, SF3B4, SH3BP4, SIPA1L2, SIRPB2, SLC35E1, SLC35G2, SLC45A3, SLC6A4, SLC9B1, SLC9C2, SLIT2, SLITRK6, SMARCA5, SNTG2, SNX5, SORBS3, SOWAHC, SPARCL1, SPTA1, SPTBN1, SRGAP3, STBD1, STEAP1, STXBP3, SUN2, SVEP1, SVIL, SYNGR1, TAF1L, TAF4B, TAS2R1, TBC1D32, TBCC, TBK1, TENT5D, TFDP3, TGS1, TLR10, TMEM182, TMEM79, TMEM8B, TMOD4, TNKS, TOX, TP53, TPR, TRIM10, TRIM28, TRIM37, TRIP12, TSPAN18, TTC23, TTC6, TTI1, TTLL7, TUBGCP2, TUT7, UBE2O, UBR4, UBR7, UGGT1, UNC80, USP26, USP34, USP38, USP51, USP7, VAV1, VCAN, VDAC2, WDR19, WDR4, WDR89, WNK3, WWTR1, XAF1, XCL1, XPO6, XRN1, YTHDC2, ZBP1, ZBTB41, ZC2HC1C, ZC3H13, ZCCHC17, ZCCHC18, ZFP62, ZMYM4, ZNF208, ZNF223, ZNF43, ZNF470, ZNF493, ZNF519, ZNF528, ZNF543, ZNF547, ZNF569, ZNF638, ZNF729, ZNF736, ZNF778, ZNF786, ZNF800, ZNF804A, ZNF804B, ZSCAN20
Column: 12859_2023_5407_MOESM2_ESM.xlsx-SEQANALreport-gene_name; 12859_2023_5407_MOESM2_ESM.xlsx-FoldXreport-gene_name

Paper: PMC10355034
